Gene lists read by software from the paper's tables and supplementary files (Rummagene). Names were converted to human gene symbols, whatever the organism studied; row order is not kept.

Genes (20): GATA2, PSEN1, SERPINA1, CFH, DMD, IDS, PAH, ATP7B, PKD1, SCN5A, VWF, MC4R, GLA, TTR, IDUA, MYBPC3, PTCH1, TNNT2, HMBS, LDLR
Column: 41467_2021_21337_MOESM7_ESM.txt--Site

Paper: PMC7884779
